Paper: PMC12261662
Source: Rummagene, which extracts columns of genes from supplementary tables. Genes are given as human symbols even where the study used another organism, and not in the table's order.

Column: 12885_2025_14496_MOESM1_ESM.xlsx-Subtype_specific_genes-Unnamed_1
Genes (36): ARHGAP6, PTN, ZNF365, SEMA4D, MEP1B, CAVIN2, CYFIP1, MRAP, TMSB15A, GDF10, BEX3, CRYM, CSRP1, TNNC1, VEGFD, PLA1A, TPSG1, LRRN3, COX4I2, SULT1A4, BBS10, SYCE3, ARHGEF6, RGCC, CALCA, GLB1L3, ALAS2, RAB11A, CAV2, PAPSS2, VAMP5, GGTLC1, INMT, ADAMTSL2, MFAP3L, VSTM1

Column: 12885_2025_14496_MOESM3_ESM.xlsx-Subtype_specific_genes-Unnamed_1
Genes (608): ZMYM1, TMEM216, MRPS18B, SLC29A4, PRRT1B, CKMT1B, PXMP4, FUT2, TMEM278, MXD1, TPRG1L, SCD, TMEM14C, ZNF732, TSPYL5, TTC24, NUDT19, EDN3, APOA2, ANK1, KRABD1, TMEM254, RCN2, COPZ1, B3GNT8, KARS1, PRUNE1, B4GALNT2, GUF1, CHCHD7, ZNF717, PHOX2B, SLC30A9, RNF17, KGD4, PLEKHG4, TXNDC17, TF, LSM2, AS3MT, BLK, RABIF, ATMIN, POLR2C, ABCC4, VDAC3, POLD3, SIGLEC10, UCHL5, MTARC1, KL, KIAA0232, UBE2U, FZD3, CD22, TMCO1, NPC1L1, TBC1D2, MPPED1, NR0B2, SUSD2, GNAL, TCL1A, ZNF404, PARK7, PAPOLA, PRSS16, SYP, TP53TG3F, MYO18B, BNIP3, BMPR1A, ATIC, HTD2, HSD17B2, CCDC198, SPAG4, ELOA, GZMM, FOXA2, KANK1, DDOST, TALDO1, RRN3, ZBED11, NUDT15, PDCD6, TMEM59, GOT2, TUBB4B, CNTNAP2, IRX3, MED30, GDF15, ELOVL1, ATP5MC1, TACO1, CRISPLD1, TP53, TNFRSF1A, CKMT1A, POLR2F, TXNDC12, SNRNP40, PCCB, ARHGAP44, LMBRD2, SFRP5, FZD6, COLGALT2, EFNA4, CPS1, IZUMO4, SLC8A2, CRLS1, ADAM9, FNTA, CERS4, CFAP221, COXFA4, ZNF124, OR52N1, ALDOC, SNRPE, LRPPRC, PMF1, PI4K2B, NSL1, PODXL2, ATP2B4, LRRC41, IMPA2, EFCAB14, ZNF730, GTF2H5, GOLPH3L, CBX3, TRIQK, ASPNAT, SUCLG2, RAD21, PCDH20, FAM8A1, NPAS3, PDHB, PLCH1, CREB3L1, XKRX, NIT2, HSDL2, SLC13A2, C2, SORCS2, ZNF574, FAM168B, MRTO4, F11R, LMO4, TRIM71, YTHDF3, ACSS2, RAB2A, HIGD1A, WDR89, SAYSD1, PDIK1L, CA12, FAM117B, CHTOP, CYP2C18, BCCIP, CRISP2, CENPX, EFS, TOMM6, WNT11, GALNT13, ORM2, GK, ERMN, RAB5B, ANP32A, MRPL13, MIA, YWHAQ, TAFA5, MOSPD1, HORMAD1, SF3B6, PKIA, PCDHA10, SCGB2A2, FGD2, B3GALT9, TM7SF2, TUBGCP5, GPR160, NUP210L, LPCAT4, BMP8B, PDCL3, PLEKHA8, ADI1, RIT1, FCN2, TMEM87A, PRSS51, THAP12, IARS2, MMUT, ABHD17C, CALB1, DPM2, DPY30, SLC46A1, SERPIND1, PLA2G2A, MFHAS1, NBPF12, POF1B, JRKL, GNAT3, COQ8A, SMAP2, ZDHHC21, TMEM68, IRF8, KREMEN1, MRFAP1L1, OR56B1, CPT2, PCDH11X, MRM2, PLD3, TFAP2E, SEC14L6, IKZF1, SWI5, TMEM222, OR52N5, TMEM161B, CYC1, ALDH5A1, DDAH1, OR5H6, MIMS2, MAL2, SCO1, TMPPE, KCND3, RPP21, ENAM, GPR55, VCF2, TMEM14A, RTL6, SLC45A3, ANP32E, AQP3, SNRPC, ADAM32, RFK, SACK1E, ONECUT2, PCDHA12, PRSS3, APH1A, ZNF718, DMAC2L, BAG4, CTBP2, SSR2, SLC10A4, DCAF13, P2RX5, IL17D, CAMK2B, MLEC, TIMM17A, GTF2H2, PIGM, NIPSNAP1, AGR2, GHITM, MEGF9, NDST3, TLCD4, NAGS, TCP11, LMX1B, FER1L6, EIF2AK1, PRM2, DCAF12, SLAMF6, PLAG1, C4orf50, HINT2, CHRDL2, TAX1BP3, ZSCAN31, MAGEF1, RBM15B, HSBP1, ACADSB, RBBP4, MALL, ZDHHC16, PTTG2, NDUFA8, NOL7, SPG21, CDH1, ABT1, GAREM1, CKM, TP53INP2, ESYT3, SLC35F3, COPB2, IGFBPL1, CES3, ALDH4A1, QNG1, ZNF217, MS4A12, QDPR, HMGCL, INTS14, PABPC5, IMPG1, TMEM220, TMEM41A, PTK2B, ORM1, KIRREL2, DPM3, UTP23, ALX1, GMDS, GABRG3, CERS2, KLHL11, PRKAA2, CPLANE2, SEMA4D, KRT72, TXK, CALCA, CLTC, ATPAF1, ZNRF2, KRT73, MACO1, ALDH6A1, XAGE2, H3-3A, DHX9, UNC13C, MEP1A, ATXN7L3B, TRIM61, EXOSC7, VAPA, RASD1, PDE12, SPANXD, CHRNA5, SCN3A, CORO2A, CDC42, CCNJ, BRDT, ATRNL1, EMC2, CD47, MUCL3, SEC24C, MISO1, MTMR12, ZNF43, ERICH2, KDM4D, ARRDC5, MIA2, CXADR, WNT16, GGCX, ZNF215, HTR1B, PPIL1, DET1, POLDIP2, SRD5A3, ATRN, ZNF257, CLUL1, UCHL1, FXYD3, TSPAN13, TSPAN16, CADM4, SCRN1, GDE1, CAPRIN1, IDH2, MPZL1, C1QBP, PCDHA3, SYAP1, PDCD5, RAMAC, NXPH1, SYT2, PPP2R5A, RIDA, TM9SF2, EYS, BTLA, TCTA, ECHS1, PPP2R5E, MRPL14, CATSPERT, UGT2B17, TFAM, INIP, LIPT2, MDK, EPCAM, RNF5, OLFML3, KHDRBS1, UBXN2B, SLC7A10, MEPE, NBEAL1, NFATC4, HSDL1, UQCR10, COX14, SLC13A5, DPY19L4, IL1R1, WBP1L, CXCL17, PIK3C2G, UGT3A1, DAZAP2, IL1R2, SIRAL1, PFDN6, LDHD, ITK, PUF60, MARVELD2, PLA2G12A, CADM1, GCKR, COX7C, ATP1B2, SLC25A36, BTF3L4, ZNF285, DYNLT1, KBTBD7, C1orf226, TMEM41B, MRPL57, PTPMT1, NDUFAF3, FA2H, ALAS1, ACSL5, AGPAT2, MTURN, CRTAC1, HMGN2, TSTD1, INAFM2, LRRCC1, IRX2, ACAT1, TADA2B, AGT, ORMDL3, ITIH2, A4GNT, TMEM9, NR1I2, SSNA1, F5, YTHDF2, TFB2M, CMTM8, KCNJ18, GOLPH3, IKBKG, TAPT1, NUDT3, KITLG, UBE2V2, ATP1B1, RPL7L1, EFNA1, COX6C, HSD17B12, GCFC2, NLRP14, EBPL, WRNIP1, NHERF4, MAD2L1BP, VSIG8, CALCB, GRPEL1, RIMKLA, AP3B2, ILF2, TST, ALPL, BROX, GLO1, LRG1, P4HA1, ENPP5, SCTR, HEPN1, POGK, SERPINI1, IMP3, ITGA9, RDH13, EPHX1, ZNF254, MYLIP, CATSPERZ, CEP15, CMPK1, PRAMEF8, TTN, CILK1, LSM12, DHCR24, GALNT12, BLOC1S5, CD46, FOXJ3, MOAP1, MMP24OS, BLOC1S4, TAS1R1, DMRTC1, FAM50A, GTF3C4, TLCD2, CEBPA, TMA7, SCNN1B, CFAP418, KCNJ15, KDM4E, NOTUM, CPNE3, OR56B2, LAPTM4B, MED19, IMMP1L, STK39, SLC35C1, BCOR, SCAMP1, UROS, LIX1, ZNF703, HSF5, SNAPIN, HSPA5, GSS, TMEM14B, CYTH4, PLPPR1, TAS2R31, OR52P1, FCMR, ANO10, DARS2, COL19A1, POMK, NUDT16L1, TADA1, TMTC4, NSG1, C16orf89, ACOX2, GPRC5C, ATRAID, POLB, TKT, PSMB4, PRKCB, OR10A4, ANKEF1, SAA2-SAA4, PPCS, CPNE7, CNFN, OR2F2

Column: 12885_2025_14496_MOESM4_ESM.xlsx-COMBINED_subtype_specific_AND_D-Unnamed_1
Genes (642): LDHD, PTN, NFATC4, UCHL5, NIPSNAP1, HMGCL, RGCC, ZNF717, SYCE3, NXPH1, PARK7, PTPMT1, PAPOLA, IRX2, POLB, ATP2B4, TPSG1, ZNF718, MYO18B, MOSPD1, LAPTM4B, TFAP2E, LIPT2, VAMP5, TMEM14C, CLTC, TSPAN16, FNTA, LSM2, TCP11, DPY19L4, HSBP1, ATIC, HEPN1, GDF10, PI4K2B, MARVELD2, ERICH2, KANK1, PLPPR1, YTHDF2, IMPG1, SERPIND1, CKM, VSTM1, CKMT1B, RTL6, CXADR, ZNF124, IKBKG, MEGF9, ADAM9, BTF3L4, RNF5, SLC25A36, DPM3, CYTH4, SACK1E, SAYSD1, COPZ1, TLCD2, NUDT15, DDAH1, MRTO4, ESYT3, DET1, SLC13A2, GLO1, CPNE3, SRD5A3, SSR2, SCGB2A2, RAB5B, CXCL17, RRN3, LRRCC1, RIMKLA, GABRG3, GDE1, LIX1, MED19, COX4I2, PODXL2, UROS, PDHB, SCTR, DHX9, LRPPRC, PRKAA2, SCRN1, FZD6, P4HA1, DCAF13, SEC24C, EBPL, ONECUT2, POGK, ATMIN, MYLIP, COPB2, KARS1, ACAT1, MALL, TFAM, FER1L6, TXNDC17, TP53INP2, ZNF215, ALDOC, GDF15, RASD1, SMAP2, NBPF12, TNNC1, RAD21, EXOSC7, ADAM32, NPC1L1, TMEM9, IMMP1L, ZNF254, RCN2, ATPAF1, ABHD17C, PCDHA10, C1orf226, SNRNP40, ECHS1, PFDN6, ORMDL3, A4GNT, SLC46A1, GHITM, SNAPIN, GAREM1, FOXJ3, KREMEN1, CMPK1, EYS, MIA, BMP8B, C1QBP, TMEM161B, PIGM, TMEM254, RDH13, PDCD6, BLOC1S4, AP3B2, TAFA5, FAM8A1, QNG1, SCNN1B, SYAP1, TXK, PKIA, MMUT, CAPRIN1, SLC29A4, SNRPC, TM9SF2, UNC13C, ATP1B2, TMEM14B, SUCLG2, NUDT19, KRT73, SLC45A3, CAMK2B, TUBB4B, CORO2A, TTC24, C2, PABPC5, BTLA, MRAP, ZNF404, NAGS, ABCC4, RABIF, CPLANE2, COLGALT2, GALNT12, MRM2, MAD2L1BP, RIDA, GK, CNTNAP2, TP53, CRISP2, PPIL1, IL17D, ENPP5, NOTUM, TMEM41B, CRISPLD1, TMEM14A, AQP3, PXMP4, VSIG8, SPG21, WRNIP1, MRFAP1L1, F11R, ZBED11, SCN3A, CFAP418, YTHDF3, IARS2, SFRP5, POLR2F, TRIM71, POLR2C, EFNA4, ERMN, POMK, ZNF730, OR52P1, DMRTC1, ASPNAT, EMC2, PDCL3, WNT16, BBS10, CEBPA, MISO1, ACSL5, CHTOP, PRSS16, H3-3A, DYNLT1, GNAL, APH1A, TOMM6, CENPX, MFAP3L, NUP210L, IRX3, TP53TG3F, TIMM17A, MRPL57, MLEC, TRIM61, TAS2R31, EDN3, SEC14L6, RBBP4, OR56B1, TSPAN13, WNT11, NHERF4, CCDC198, PIK3C2G, PRAMEF8, BROX, XKRX, LMO4, TRIQK, TMEM222, ARHGAP44, COX7C, SLAMF6, GCKR, AGR2, ARRDC5, PLEKHA8, CD47, MOAP1, ATP5MC1, ACSS2, CDC42, TAPT1, FAM50A, SLC10A4, RAB2A, UBE2U, CPS1, ALAS1, TFB2M, B3GALT9, SLC13A5, IMP3, ORM1, PSMB4, PLCH1, PCDH20, DCAF12, HSD17B12, PLD3, MTURN, ALDH4A1, XAGE2, RFK, HIGD1A, TADA1, TF, TLCD4, CCNJ, ABT1, RAMAC, GTF2H5, DPM2, CYFIP1, PCCB, ZNF703, GLB1L3, ACOX2, C4orf50, LRG1, HORMAD1, KRT72, HSPA5, GOLPH3, NBEAL1, TMA7, NDUFA8, MRPL14, NIT2, PDE12, LRRC41, ZNF43, MUCL3, FGD2, RPL7L1, FA2H, ATXN7L3B, ATRN, CALCB, TMEM216, MEP1A, NUDT3, MMP24OS, ITIH2, DMAC2L, APOA2, SSNA1, POLDIP2, BEX3, SEMA4D, SUSD2, TSPYL5, GMDS, CHRDL2, KIRREL2, CA12, BCOR, TACO1, GOLPH3L, CPT2, WDR89, CALCA, UBXN2B, POLD3, TADA2B, CATSPERT, BRDT, NSL1, ANP32E, IKZF1, MS4A12, PRUNE1, ZNF732, HSF5, MTMR12, ARHGAP6, NDST3, PLA2G12A, PTK2B, SPAG4, EIF2AK1, CRLS1, ILF2, KCND3, POF1B, IL1R2, INIP, EFCAB14, CMTM8, OR52N1, GNAT3, CSRP1, SIGLEC10, ALX1, KRABD1, C16orf89, IL1R1, HSDL2, TMTC4, TMPPE, UBE2V2, ALAS2, CADM4, OR10A4, ADAMTSL2, UGT3A1, COXFA4, CES3, FOXA2, TST, SCD, PMF1, BMPR1A, CALB1, AGPAT2, LSM12, DDOST, GGCX, GPR160, LPCAT4, SF3B6, INTS14, B3GNT8, SULT1A4, LRRN3, IZUMO4, MIA2, COQ8A, SLC35C1, MRPS18B, HTR1B, BLOC1S5, MPZL1, THAP12, NUDT16L1, SLC35F3, INAFM2, KDM4E, ANK1, ACADSB, NSG1, INMT, UQCR10, WBP1L, RPP21, CADM1, RNF17, GSS, CD46, GPR55, MEPE, MDK, KLHL11, P2RX5, ZMYM1, PRKCB, MRPL13, OLFML3, ZSCAN31, GGTLC1, RBM15B, ATP1B1, ZNF574, PAPSS2, OR52N5, ZNRF2, ZDHHC16, ANO10, ARHGEF6, CD22, OR2F2, FAM168B, KGD4, QDPR, TPRG1L, PRRT1B, TSTD1, COX14, SLC30A9, MFHAS1, VDAC3, AGT, MTARC1, TKT, GCFC2, CEP15, CLUL1, TM7SF2, DHCR24, MAGEF1, SYT2, TALDO1, CERS4, UGT2B17, PLAG1, ATRNL1, GUF1, PRSS51, TMCO1, MACO1, ALPL, SORCS2, ANP32A, CRTAC1, FAM117B, ZDHHC21, ATRAID, TCTA, PLA1A, NPAS3, COX6C, SYP, CYP2C18, TXNDC12, YWHAQ, CATSPERZ, SAA2-SAA4, PRSS3, PLEKHG4, FCMR, FCN2, TNFRSF1A, IMPA2, PDCD5, PPP2R5A, MPPED1, ZNF257, LMX1B, CKMT1A, KBTBD7, PDIK1L, VEGFD, PLA2G2A, RAB11A, LMBRD2, EFNA1, GOT2, SPANXD, CNFN, CPNE7, BCCIP, ZNF365, GALNT13, KCNJ18, NDUFAF3, GPRC5C, SNRPE, CBX3, HTD2, KIAA0232, ELOVL1, KL, PPCS, DAZAP2, PCDHA12, ADI1, EFS, PHOX2B, ANKEF1, PTTG2, HSD17B2, PCDH11X, SLC8A2, HMGN2, SIRAL1, TMEM59, MIMS2, IGFBPL1, CAVIN2, ZNF217, FZD3, FUT2, CREB3L1, ENAM, TAX1BP3, ALDH6A1, TTN, SCAMP1, NR1I2, PCDHA3, AS3MT, TMEM41A, TUBGCP5, MXD1, PUF60, HINT2, CTBP2, PPP2R5E, SERPINI1, CAV2, OR5H6, F5, BNIP3, ORM2, KITLG, SLC7A10, MEP1B, TMEM278, SCO1, UCHL1, STK39, CERS2, ZNF285, ITGA9, TBC1D2, TMEM68, BAG4, FXYD3, RIT1, TCL1A, CRYM, KCNJ15, TMSB15A, GTF3C4, IRF8, TMEM220, JRKL, GRPEL1, KDM4D, NOL7, COL19A1, IDH2, NR0B2, CILK1, NLRP14, MED30, EPHX1, SWI5, HSDL1, ALDH5A1, DARS2, PRM2, TMEM87A, VCF2, ITK, CDH1, UTP23, KHDRBS1, GZMM, ELOA, TAS1R1, CYC1, GTF2H2, BLK, CHRNA5, MAL2, VAPA, CFAP221, OR56B2, DPY30, B4GALNT2, CHCHD7, EPCAM
